Paper: PMC10106369
Source: Rummagene, which extracts columns of genes from supplementary tables. Genes are given as human symbols even where the study used another organism, and not in the table's order.

Column: v1.xml-Table_1-symbol
Genes (28): ATM, CCND1, CCNG1, CDKN1A, CRYAB, CYP1A1, CYP2E1, DDIT3, DNAJA1, EGR1, EPHX2, FMO5, GADD45A, GSTM3, HMOX1, HSPA1A, HSPA1L, HSPA2, HSPA8, MYC, NFKBIA, NOS2, PTGS1, PTGS2, RUNX1, SERPINE1, SOD2, XRCC2
